Paper: PMC5006001
Source: Rummagene, which extracts columns of genes from supplementary tables. Genes are given as human symbols even where the study used another organism, and not in the table's order.

Column: srep32069-s2.xls-Common_with_Taf7l-Genes_commonly_regulated_by_loss_of_Taf7l_and_trf2
Caption: Supplementary Dataset
Genes (11): BCAS1, GFI1, GNAL, GSC, LTK, MTHFD2L, NMNAT3, PTPRO, RAG1, TGM6, WNT7A

Column: srep32069-s2.xls-Common_with_CREM-Genes_de-regulated_by_loss_of_CREM_and_Trf2
Caption: Supplementary Dataset
Genes (14): AKAP4, AQP7, CAPZA3, CHL1, GAPDHS, KCNU1, OAZ3, ODF1, PGK2, PKIB, SPAM1, TSSK1B, TSSK2, ZNRF4
